Source: Rummagene, which extracts columns of genes from supplementary tables. Genes are given as human symbols even where the study used another organism, and not in the table's order.

Genes (236): CCDC120, CDH13, HDAC5, WDR24, NEDD4L, RAB15, NIN, DDX54, NOG, MARCHF9, UBR7, RAB3D, MAP6, CHRNA4, TBC1D24, XPOT, ZNF749, ZNF512B, NDEL1, GLT1D1, CSNK2A1, STAC2, MGRN1, CIC, FAAH2, KISS1R, TMEM132C, C1GALT1C1, PRDM15, SKA1, CFAP61, KCNG1, NEU3, ZNF132, EPN1, RHBDL1, REX1BD, GRP, SACK1G, KCNC3, NANP, TMEM191C, NRIP1, KCNJ4, UPB1, IGHMBP2, MARK2, GPRASP2, NUP50, JKAMP, R3HDM4, PTGES3, MPPE1, ASB2, MFSD11, GPR179, ZNF519, PTPRE, EML1, LILRB5, RMC1, TRIM66, CDK17, RTL8B, ACOT8, EPX, HDIP1, ZNF711, CYB561, DNAJC5, CALM1, HSPH1, SLC2A3, PARP6, ITFG1, PIN1, RASGRP1, MBD1, GNG3, CYP46A1, COL2A1, PTRH2, TGM1, GAS6, LRRC28, CACNG5, MAGED2, ADAT1, ARHGEF9, CABP7, IRS2, SULT1A2, AMN1, VAPA, NEURL4, OXGR1, STT3A, PLCXD1, REXO1, IL13RA2, ASPHD2, PAK5, TSPOAP1, CBX8, ARVCF, PNCK, ULK3, RNMT, EFNA2, TTC19, CSNK1G1, ZNF304, CALM3, SLC38A8, IPO5, SYT5, USB1, KPTN, ATP7B, AP1M1, B9D1, RHOV, KRTAP5-8, TOMM40, ZNF416, MN1, INO80C, LSM14B, TVP23A, MAP3K10, PSMD3, RNF152, SLC38A1, TMPRSS9, RIMS4, CDIN1, BFSP1, ARMCX3, AFG3L2, ZSCAN1, HEXIM2, TOP1, MCTS2, DLGAP1, DDX25, NKPD1, HPS4, METTL2A, FTO, TM6SF1, CACNA1G, DACT3, MYZAP, GGT7, QTGAL, ZNF77, RTL1, DLGAP4, NGB, METTL22, NRIP2, RBBP7, TMEM132E, CABP1, ACBD4, TMEM59L, NOL4, COX11, TMEM223, TSPAN9, WIZ, ZNF229, KNSTRN, FGF9, SPRED1, SENP8, DOC2B, PPFIA3, RANGRF, SULT1A1, CDK8, BORCS5, PPM1H, RETREG3, CITED1, MATK, ZNF208, JPH4, CCDC157, ZNF559-ZNF177, LRRC37B, TGFBR3L, SLC25A17, METTL1, MPP1, CPNE7, AKAIN1, ANKRD54, PI4KA, HSPA8, RNF113A, TLE6, GABRG3, SEL1L, SIPA1L3, GPR176, RTN4RL1, PITPNB, FLT3, HUNK, SMIM10L2B, WNT3, PPP1R37, PACSIN2, YPEL1, DCLK1, PNMA6A, ACYP1, TUBB4A, ELL, TLNRD1, CDYL2, SH3KBP1, GLCE, AP2B1, PRC1, POU6F1, MOV10L1, CCNF, CBX7, FBXL14, IRF2BPL, LOC122526780, SESN3, GART, UBE2S
Column: elife-70779-fig8-data2.xlsx-Raw_enrichment_results-Unnamed_880
Caption: of the adjusted p-value of each term. See also Figure 8—source data 1 and **Figure 8—source data 2**  Enrichment results of the genes in the consensus module (colored ‘turquoise’)

Genes (232): SLC17A7, GSS, SRXN1, PITPNB, MAP7D2, RNF215, NLGN4X, ZFR2, LENG9, PNMA6F, DPH1, HYLS1, ALG11, DACT3, DPF1, HROB, TEDC2, NPIPA9, EIF3L, FLRT2, RTL8C, PRIM1, SAMD10, CHAMP1, RHOT1, FAM219B, MEX3B, ANKRD29, ASPDH, SACS, WDR45, VAT1L, WIPF2, UNC119B, TPBGL, DGAT2, ARHGEF7, DCC, SNAP29, EBF3, GLT1D1, CACNG4, MAPK1, CAMSAP3, AMIGO2, DDX24, PRMT8, HLF, CLEC16A, TSPOAP1, STRN4, ZNF628, SLC4A8, GRIA3, KREMEN1, ACE, ALDH1A2, TLE5, STK24, CLMP, SOHLH2, AKAIN1, BEX5, WDR44, NAPG, APPBP2, ENTREP2, ZNF519, JOSD1, CCDC188, RASL10A, GNS, TNFRSF11A, MED31, L3MBTL2, CREBL2, TMED8, RTN1, LYSMD4, SNAPC2, EML1, RCOR2, KCNQ2, TMEM59L, KISS1R, YWHAB, URB1, DSN1, VPS33B, SLC47A1, EIF3C, EPB41L3, TPCN2, CES5A, PLPPR2, ABAT, FSIP1, RPH3AL, RASL10B, LRTM2, TMEM132D, TLK2, POLR3F, NECAB2, FBXL20, CNTN5, FANCA, BICD1, CEP76, SHFL, TTC9C, RAB9B, PLK5, CMIP, TTC7B, NRIP3, ZNF530, NLGN2, FOXJ2, INSM1, NKPD1, PGS1, CBX4, WASF3, CCDC32, SS18L1, KRTAP5-9, ATP9A, NDEL1, TNK1, PHKB, KLF16, PDZD4, SRSF6, SOCS7, BEX1, EPS15L1, NAPA, ATP6V0C, PTPRT, YPEL1, GLYR1, UNC79, WDR4, SLC5A3, USP25, SMIM10L2A, DISP2, DPY19L2, NPTXR, AP1M1, CLPTM1, PPM1E, ZSCAN2, ZSCAN5B, RABGGTA, CCNP, SLC7A1, PFKM, REPS2, ZSCAN18, MEIS2, ESCO1, METTL1, ZNF91, MMP15, RPRML, RHNO1, TSLIG3B, TOMM40, HSP90AA1, MYH10, RNF152, MBTPS1, DGKE, TMX3, B9D1, FBXL16, BLOC1S3, SGSM1, HEXIM1, TMLHE, ABHD12B, SIRAL2, TMEM255A, VPS18, CARMIL3, PIF1, ZNF549, CELF6, KLHL26, GNG7, PIN1, SKA1, SCARB1, ZSWIM3, ESRRB, NAP1L2, ZNF324B, ZNF772, CIPC, SLC39A6, REX1BD, ARHGEF9, CENPV, RITA1, CHM, WDR74, ZNF512B, NETO2, MBNL2, B3GLCT, PANX2, APAF1, TUBG1, TPX2, SYNGR1, ATP23, LIG3, DEGS2, CA10, GPHN, PARP6, ANKEF1, PRR19, MAP3K14, POLR2E, TTLL1, AMER1, DBNDD1, CDON, KIF23
Column: elife-70779-fig8-data2.xlsx-Raw_enrichment_results-Unnamed_881
Caption: of the adjusted p-value of each term. See also Figure 8—source data 1 and **Figure 8—source data 2**  Enrichment results of the genes in the consensus module (colored ‘turquoise’)

Genes (232): CDH13, TMEM223, SPPL3, SEH1L, CSNK1G2, GNAO1, RHBDL3, NAB2, TRIM37, EPS15L1, ZNF154, SYT3, ZNF582, NCAM2, CCNA1, EPB41L3, ZDHHC22, TUBG2, NHS, TBC1D30, RBBP9, FMNL1, CBX6, GEMIN7, LRRC49, SRSF6, PSMD12, DIAPH2, KLHL26, PGAP3, DENND6B, STS, KCNS1, CCDC106, NAGPA, OTUB2, TCEA2, EXOC3L2, SLC35E1, ELAVL1, EIF2S1, C1GALT1C1, RIMBP2, CPNE6, ANO1, RPH3AL, RPP25, SEC14L4, PDPK1, TASP1, ANKS1B, USP7, POLR2E, KREMEN1, MYH10, GNA11, PGRMC1, NSMCE3, TIMP2, SLC9A6, XIAP, RMI2, RAP2A, KCNE2, ASB16, ZFP64, BLOC1S3, KLHL35, GPR19, C17orf100, TTC39C, EFL1, ASB8, EPOP, NOP9, NOG, GPR12, ZFP92, EVL, TBC1D16, AR, ZNF541, BAHD1, CRTC1, CFAP20, CPAP, DIRAS1, ATP6V0C, SPRY3, RAD51D, MEIS3, MAGIX, TOM1L1, ZCCHC3, UTP14C, AKAP1, PDE2A, IRF2BPL, GNAL, RASL10A, ACVR1B, TCEAL1, L3MBTL1, SV2B, PCCA, CDH7, TRIM9, NPIPB12, MMP24OS, NLRP2, PPP4R4, CCDC144A, SIX4, RPUSD2, BRI3BP, SPINT2, L1CAM, KCNH6, MEGF8, ELAVL3, TMEM106C, CBARP, PKNOX1, HIPK4, KPNB1, TCERG1L, UBL3, DHRS11, WARS1, NMRK2, VPS53, RMC1, SYNJ1, CELF6, ARIH1, BLCAP, IPO7, AMER1, TMSB15A, MCAT, CACNA1C, CENPN, NEFH, ZNF416, MGAT3, GPR176, MAPK1, SAMD15, CHIC1, SGSM2, FAM90A1, RORA, MBTPS1, EPN1, ZNF675, PPM1F, ATP23, ZCCHC18, CRHR1, GRAMD1B, SENP3, ESCO1, CTSA, PLBD2, ITFG1, BOLA2, RANGAP1, HRH3, TMEM132D, ALPK3, TMEM191C, PDCD7, SPIRE2, SHFL, SLC16A7, GTSE1, KICS2, CHRM1, TGFBR3L, DCC, OTUB1, SCRT2, HSDL1, GRK3, NAPB, PARP2, GALC, XKR7, CHAC1, RPS6KA5, TRPC6, DOK6, GNG13, DNAL4, TMEM200C, ICAM5, FRY, MBD2, TEX29, MOCOS, RPUSD4, AKAP10, SLC47A1, RNMT, RASGRP1, SLC35G6, ZIK1, TNFRSF11A, SPRED1, PARP11, CERS3, DNM1L, ZNF839, LONP2, PRMT8, NPAS1, CYB561, GAS7, CDC6, TMEM59L, DDX25, CLPTM1, MTMR4, RTN4R, SLC16A8, ZSCAN22, SCAF1, SMIM10L2B, EEF1A2, WNT11, EIF1AX, TLK2
Column: elife-70779-fig8-data2.xlsx-Raw_enrichment_results-Unnamed_882
Caption: of the adjusted p-value of each term. See also Figure 8—source data 1 and **Figure 8—source data 2**  Enrichment results of the genes in the consensus module (colored ‘turquoise’)

Genes (241): ASB12, SEC14L6, KLHL26, SPRING1, TRAF3, KANSL2, SYP, NKPD1, PRMT1, BECN1, ZNF726, M6PR, DCAF12L2, CYB561, MMP24, ARSG, NXPH4, CA12, TMEM63C, MAPT, CANT1, SLC35E1, RASL10A, SOX1, RPUSD2, STMN3, GEMIN4, GDAP1L1, FLYWCH1, DOK6, SHBG, ARHGAP44, CACNA1H, CCND2, SCML2, BTBD2, KATNAL1, PPM1H, ACSL4, ACE, FKBP4, ASPHD2, RAB9B, CERK, SEC23B, SGSH, APP, VPS53, PCDH19, ZNF519, PSMD3, SHANK2, SYS1, C12orf43, KPTN, TAMALIN, TM2D3, PPM1E, CDC50B, SLC5A3, CHP1, DNMT3B, MACROD2, CABLES2, GNG2, NPTXR, YARS2, TCF25, C17orf75, FSIP1, MED26, ZNF335, GPR68, NBEA, PHKB, RCVRN, ADAD2, MGAT3, FLRT1, NF2, MBD2, WDR7, TRIB3, IRGQ, DCAF11, WDR25, ZNF587B, MARK4, CAPN12, OPRL1, SLC35E4, NECAB2, KRT23, RSPH14, NNAT, MAZ, THUMPD1, AP3D1, POLR1G, SIM2, SHROOM2, GGT7, TBKBP1, POLR2A, TTLL12, CIPC, ZGLP1, EFNA2, ZNF521, ZNF317, SULT1A4, SLC35D4, CRTC1, SUGP2, BLTP3B, SEPTIN6, CYP24A1, CELF4, CTR9, MIEF1, PIP4K2B, HSDL1, DGKE, TXNDC11, ANKRD29, SNAPC2, ATP8A2, AKAP10, NYNRIN, CSNK2A2, ADPRHL1, ZNF554, ZNF584, GDPD5, CDH7, ZIK1, ASGR1, PIP4P1, CMIP, SPTBN4, CHMP1B, ARIH1, MMP17, SRPRA, NALF2, MAP3K14, ST8SIA2, SCN4A, SLC9A6, HAPSTR1, TSPOAP1, CDON, PPP2R2D, L3MBTL1, MRM1, PARP11, ATP2B3, ZNF671, PDPK1, SLC16A2, SCN3B, AACS, UBE2L3, NTRK3, TAFA2, DNASE1L1, FZR1, JOSD1, EIF2AK4, ARHGAP28, U2AF1, PLD6, TUNAR, DDX24, ZC4H2, ZSCAN5B, CBLN2, SLC25A15, RSPO4, CPEB1, CELF5, TTC8, NLE1, LDOC1, ZNF667, CHRNA7, BBC3, CBARP, THAP10, PTPRM, RNMT, SLC16A7, CNKSR2, COL2A1, GEMIN7, RTN3, GVQW3, ALG1, EEF2, WDR74, XIAP, TEF, ZNF653, KLK10, ICAM5, USP22, EPN1, RDH13, ARHGEF17, AP1B1, CKAP2, XPOT, MNT, MAP2K1, CDKN1B, KLHL22, USP12, WIF1, TMEM229B, DEGS2, CBLN1, FHOD3, ZFY, SBF1, SYNDIG1, SCAMP5, CEP126, TPSB2, ZSWIM9, SMG8, RAD51, ALKBH1, IPO5, ATXN7L3, AMFR, COX11, HCN4, GPRASP1, TSLIG3B, ZNF280B, NALCN
Column: elife-70779-fig8-data2.xlsx-Raw_enrichment_results-Unnamed_883
Caption: of the adjusted p-value of each term. See also Figure 8—source data 1 and **Figure 8—source data 2**  Enrichment results of the genes in the consensus module (colored ‘turquoise’)

Genes (237): RPUSD4, TTPAL, WFDC1, RASGRP1, VSTM2B, LTBP4, NPIPB12, FZR1, KBTBD6, TOX3, ZFP28, PPM1F, FOXRED1, RBFOX3, HLF, C14orf132, HLCS, YBX2, ACACA, GPR176, HPS4, TOX2, GRIN2A, PPP1R12C, ZNF667, TMEM132B, NPTN, TTC39C, RNF215, GNAZ, RUNDC3A, ASB8, SUPT16H, SLC25A42, MPPE1, NRIP1, ULK1, ZNF57, FAM234B, SLC38A8, MAGEC3, LCTL, PPP4R4, MED26, CAPN5, SLC35E4, NAA20, ARK2N, FDX2, KRTAP5-7, PAFAH1B1, JSRP1, KRT17, GLOD4, PNCK, NAPA, MSL1, ZBTB45, SMARCA1, LONP2, PTGES3L, CSTF2, NR4A1, DNAL4, NETO1, LDAF1, MTHFD1, PTPRM, IGLON5, DISP2, FLCN, R3HDM2, TAFA2, PTCHD1, PAK3, CHRM1, ESCO1, KCNJ12, RNF6, ZNF407, CDK5R1, LINGO3, DPYSL4, NEDD4L, WDR7, GCHFR, MAPK8IP2, SENP3, TAFA5, TDP1, DNAJC5, ARMC6, CPT1C, CCDC88C, AMN, PI4KA, L3MBTL2, PPM1H, BBS4, ZSCAN5A, ADAD2, GID8, CTXN1, MPPED1, SLC12A5, TMEM255A, SREBF2, AKAP1, HERC1, GDI1, PIGT, ZNF562, NUDT10, APC2, MIEF1, SCG5, ZBTB7A, MFSD12, METTL22, GPRASP2, NEFH, PRRT2, FAM174B, VSTM2L, OSBP2, DOK5, DCUN1D2, ARL17A, IPO4, PPM1E, GAS7, BLOC1S3, GABARAPL1, CCND2, GDPD1, ELAC2, AP3B2, RTF1, KREMEN2, GEMIN4, ZNF441, RS1, FAM168A, TRIM37, CBX6, FGF13, GSS, STIP1, STXBP6, F7, SSTR2, LASP1, RNFT2, RRP1B, ZNF530, NGB, ARHGDIG, EIF4G2, ARG2, LRRC37A3, PKP2, ADAMTS5, TXNDC16, PPP1R37, YEATS4, ZSCAN1, ZGLP1, KCNH6, CACNB3, DPY19L2, NRGN, RAB12, BIRC2, GNS, WARS1, STK24, ITFG2, RSL1D1, CELF4, SENP8, SLC25A14, RMC1, FGF14, GRIN2D, TMEM74B, TMEM266, MTCL1, TMEM63C, BEGAIN, RASL10B, DET1, ZCCHC18, EFNA2, TUBB3, GINS3, UQCC1, TIGAR, NECAB2, SP6, ACTR6, CRTC1, CBLN2, CRHR1, RASL11A, SLC26A11, KCNE2, ZNF587B, ZMYM3, CAMKK2, PCSK2, TMEM38A, RLIM, QPCTL, CCDC47, HNRNPL, BAIAP3, SUGT1, POLR1G, EFNB3, USP22, UBE2L5, NALF2, FLRT2, TPSB2, MAP6, KCNN4, GINS1, MAB21L1, MEIS3, ZG16B, NUDT21, TAF4B, MAP1LC3A, LOC102724594, MSL3, SRXN1, ZFTA
Column: elife-70779-fig8-data2.xlsx-Raw_enrichment_results-Unnamed_884
Caption: of the adjusted p-value of each term. See also Figure 8—source data 1 and **Figure 8—source data 2**  Enrichment results of the genes in the consensus module (colored ‘turquoise’)

Genes (240): GSG1, C19orf12, ENDOV, ITPKA, WASF3, ASIC2, FDX2, PKNOX2, ALG12, NOVA1, DLG3, TM9SF2, STK26, APC2, PDZD4, PEAK1, SMIM45, RGS9, GGT7, PTGR3, PDK3, SHANK3, COG1, CABYR, PARP6, ELAVL1, GMPR2, FBXO27, STK32C, C1GALT1C1, SERPIND1, USP25, BLOC1S3, RAE1, WFDC2, GNAO1, KRTAP5-8, CCDC157, ANGPTL6, MESP1, CHRNA4, GDPD1, RND1, HAP1, VAPA, KCTD1, HCN4, ZSCAN1, NEDD4L, PRR4, TRIP11, MMP24OS, SPINDOC, THOC5, MN1, PPM1E, FERRY3, DPY19L2, KCNJ12, PLXDC1, LBHD2, RAB6A, PPM1H, PUS1, ZNF180, PAK1, ANO4, GPR176, ZBTB25, ZCCHC3, DRICH1, OCEL1, PDZD9, GSPT1, PDGFD, PKMYT1, CCDC47, GH1, NDRG4, ZNF470, KRT8, NPTXR, TADA2A, AP2A1, NLK, RBM12, ZNF134, KCNK4, KICS2, SLITRK4, CBX4, NGB, ATF7IP2, TTPAL, NUDT11, RAP1GAP2, ACTN1, DGAT2, VSIG10L, GALC, PDXK, RUNDC1, RNF152, CSNK1G1, KCNK15, PLK5, HAPSTR1, WNT3, DLK1, LGMN, INPP5J, CDH22, GALNT18, RALBP1, ZNF280B, WDR25, PGAP6, EFNB2, CYTH2, SCO1, KNSTRN, HOMER2, TMPRSS9, BORCS8, SRPRA, NANP, ZDHHC15, ANKRD24, ZNF541, MYPOP, TMEM132C, MMD, TRPC5, ADORA2A, GSKIP, TIRAP, FAM110A, KIF21A, USP9Y, NFE2L1, ZNF512B, CNMD, CDIPT, ZFP28, FLYWCH1, DIRAS1, SLC35D4, SLC38A8, KCNMB4, NRIP1, CCDC184, NUMBL, FAM171A2, RANGAP1, MAZ, TUNAR, SULT4A1, RHOV, DCLK1, GNPNAT1, INSYN1, GAS6, ARL17A, TRIM37, ZNF544, ZNF582, SLC35E4, MRM3, KBTBD7, ARK2C, FOSB, TIGAR, C15orf61, EIF1AX, ZFTA, ARMCX1, RAPGEFL1, AFG3L2, OCRL, OGFOD1, CERS3, TMEM38A, EIF2AK4, GPRASP3, NETO1, MARK4, RAB2B, FMN1, HOMER3, TIAM1, WFDC1, COX10, MEAK7, PIP5K1C, HSPH1, MARS1, NIPSNAP1, PDE4A, SYT5, DCUN1D2, PSMC1, NRIP2, FLT3, FXR2, GGNBP2, MCHR1, MBTPS1, NONO, NEURL4, CBX7, CFAP61, SIM2, CLCN7, ZNF69, UBE2I, HRK, TBC1D30, ALOXE3, RMC1, GLOD4, RNF34, DRG1, SLC25A42, N4BP1, FRMPD4, ARK2N, G6PD, YPEL2, PRPS1, BFSP1, TTI1, MED9, RAB12, DYRK1A, SLC8A2, SNPH, LDOC1, ZNF77, TMED8, RPH3AL
Column: elife-70779-fig8-data2.xlsx-Raw_enrichment_results-Unnamed_885
Caption: of the adjusted p-value of each term. See also Figure 8—source data 1 and **Figure 8—source data 2**  Enrichment results of the genes in the consensus module (colored ‘turquoise’)

Genes (239): IKBKG, SEZ6L2, DHX40, SGSH, CHAMP1, EGLN2, PMEPA1, YPEL2, RAB11FIP3, PCCA, NCAN, RMC1, CCNE1, ZDHHC15, RNF215, MTFMT, SPINDOC, EEF2K, RTL5, PNPLA3, VPS53, MESP2, CDC6, NPTX1, CLDN6, HAS1, LTK, ARK2C, NIPSNAP1, GOT2, XK, SHD, TRIM37, CBLN1, HS6ST2, GRIA4, SEPTIN3, CEP76, L1CAM, ZGLP1, C14orf132, KREMEN2, MARK2, BORCS8, BRSK1, GATD3, DHRS11, KIF5A, SYNDIG1, NOVA2, DUSP14, KRT18, HS3ST3B1, TRAPPC2, TEKT5, MAGEC3, SHBG, XKR7, BABAM1, ADAMTS10, TEF, CHRM5, SMIM17, MTUS2, XPOT, VPS18, PDE4A, SLC35G6, TOX4, BAIAP3, NOG, SLC2A13, PDYN, MEAK7, SCN4A, FERRY3, B3GLCT, TSC22D3, MAP2K5, SULF2, RAI1, TIMM50, TOMM40, USP10, AMFR, SIN3B, CALM1, KICS2, ZNF554, BUB1B, CHAC1, VWA8, KLHL10, KCNQ2, GNAZ, NRSN2, FOXRED1, GRIA3, FKBP11, EPB41L1, STT3A, POLR1G, SLC25A17, PRRT2, MBTPS1, NPTN, KIRREL3, LYLDT1, WIF1, TLE6, NUP93, SLC32A1, KCNG2, SAMD15, TGM1, BTBD1, DBF4B, CCNA1, RPRML, WNT11, LIG4, TJP3, ANKRD29, MAPK8IP3, GRIN2A, NOS2, PANX2, GALR1, CACNG4, PCDH8, CHODL, MTCL1, GLT1D1, USP12, ADPRM, DPY19L2, LMTK3, CHGA, CATSPERZ, ISLR2, STRN3, MANSC1, XBP1, MAGED4B, TNPO2, RAD51AP1, AKAP5, NAPG, HSDL1, PLK5, TNFRSF11A, TTC8, CDKN2D, SLC66A2, OSBP2, PWWP2B, USP25, VPREB3, RTL1, P2RX5, TMSB15A, NSF, ZSWIM9, ACOT8, MMP24OS, CSNK2A3, CDH2, BMP4, BAHD1, ST8SIA5, SYNGR1, PTPRR, CABP7, GALNT16, EIF5, CELF6, GRIN2B, ATF5, DRG1, TMEM132E, SUGP2, STS, VAMP2, ARHGDIG, TCEAL1, ZFP28, CACNB1, GDPD1, EIF2AK4, NAPA, VRK1, IDH3A, PPME1, XPNPEP2, FADS6, PCP4, MARK4, GAS6, ZNF584, ZNF521, KDM2B, UPB1, GALNT9, GRP, MRM3, TMED8, ZNF551, NBR1, DLK1, TMEM97, DIRAS1, KLF16, GNPTAB, KLHL13, FBXW8, TIMM22, KCNK15, KRTAP5-9, QPCTL, DYRK1A, SHISA9, LOC102724594, SNAP29, TMEM74B, UBE2Z, MMP24, YWHAB, IDS, PISD, AQP11, KAT14, KLHL34, ZMYM3, ZSCAN18, RHNO1, MAGEE2, MIS18A, LGMN, CBX7
Column: elife-70779-fig8-data2.xlsx-Raw_enrichment_results-Unnamed_886
Caption: of the adjusted p-value of each term. See also Figure 8—source data 1 and **Figure 8—source data 2**  Enrichment results of the genes in the consensus module (colored ‘turquoise’)

Genes (233): MPPE1, ZSWIM9, ACLY, ADAD2, UTP14A, ACTR5, CABIN1, RASL11A, SLC7A1, LRRC37A3, RTL6, PATE2, TOMM34, WNT3, SMIM10L2B, GDPGP1, TOX3, ZNF470, IL11, RAB22A, KCTD13, CACNG1, BCL11B, ZNF286A, RABGGTA, BORCS5, GVQW3, FAABTP, H4C16, CDIPT, POLR2A, SBF1, KIAA0513, FRY, CHAC1, SELENOV, SPTB, EFNB3, HAPLN4, POLR3F, WDR44, DGKE, YPEL2, UNKL, ZNF132, AP1S2, SAMD15, RAD51AP1, SPRYD3, TAF4B, AIRE, SHROOM2, PNMA8C, TTC5, KCNB1, ABR, MGAT3, SEC14L4, ARIH1, CCDC157, REM2, APMAP, PTRH2, RNMT, INPP5A, KIF3B, KLHL10, MBTPS2, RBFA, IFNAR1, FAHD1, SLITRK4, BEAN1, RALBP1, MATK, KANSL2, REXO1, NALCN, SLC25A15, GPRASP2, CSNK1G2, NDUFA9, PGAP6, ZSWIM3, ANKRD29, TCF20, MIEF1, ABHD8, RNF121, EIF4ENIF1, TVP23A, RIMS4, CLPTM1, ARMC6, GSKIP, KICS2, DKC1, TNFRSF11A, FAM156A, NUDT21, RAB40C, TRIB3, STAC2, MYO16, YEATS4, TSPAN7, PGBD4, SLC66A2, DEPDC5, CDKN2D, LRRK2, TRMT61A, XPOT, ESRRA, PDCD7, MRM1, BCR, NLK, LIG3, GDPD1, CITED1, FDX2, DDA1, GDI1, DISP2, MSANTD4, ARL2BP, TTC39C, FSD1, KCTD14, DESI1, RCOR2, TMEM132D, ZNF329, TIRAP, TLE5, SLC26A11, CD276, BAIAP2, ZNF649, SOCS7, P2RX6, CARM1, PDYN, RHOF, NRIP1, ARF3, CHAMP1, MAGEE1, CYP1A1, CHP1, MOAP1, KCNG2, GNS, P4HA3, MARK2, TENM1, MAP2K4, USP10, CRK, APP, TSPAN9, CDH7, NONO, ZNF554, TMEM143, POLE, PKMYT1, PARPBP, TSHZ3, HSP90AA1, HDHD2, PIP4K2C, MYPOP, SGSM1, ADAM11, PIN1, OLFM4, ARSG, NEFH, MRTFB, ZNF556, B4GALT6, GRIK5, PRDM15, CA4, BICDL2, ATRX, PRR14L, HSFX1, EEF1A2, TTC7B, AHSA1, STK35, TM6SF1, DNAJA4, UQCC1, CHGA, RTL1, NCAN, DUSP3, TDP1, ZNF835, SULT2B1, RPAP1, RTL9, ZNF473, CAMKK1, RTBDN, ST8SIA5, SARM1, CDKN3, GEMIN4, DGKH, DLGAP4, AP4S1, ATF7IP2, CHODL, GNAL, NXPH3, DNAJB7, KPNB1, KCTD2, RANGRF, TESC, GID4, FOSB, POLR3E, SLC39A9, RPUSD2, USP47, RTN2, ZNF671
Column: elife-70779-fig8-data2.xlsx-Raw_enrichment_results-Unnamed_887
Caption: of the adjusted p-value of each term. See also Figure 8—source data 1 and **Figure 8—source data 2**  Enrichment results of the genes in the consensus module (colored ‘turquoise’)

Genes (231): CA4, DKK3, NAPG, SSTR2, RNF215, TVP23A, PDE2A, GPX2, AHSA1, TM6SF2, RBBP9, USP25, GNAS, VPS39, PGM2L1, CDH7, KLF16, ZFR2, KNSTRN, CMTM1, MPP1, RANGAP1, GLOD4, GSE1, PRR14L, ZNF587B, GALNT8, CHP1, HYLS1, PGAM5, PEG3, ARMC7, SLC35E4, CX3CL1, RAB11FIP3, KCNH4, CD99L2, MPPE1, TMEM143, NOP9, STMN3, CALM1, CDR2, RBM12, SLC37A1, NIPSNAP1, CNTN1, RBFA, RTL5, MEAK7, GCH1, CDKN1B, NCAM2, GPR173, MPND, PARP2, ANKRD27, RTF1, MAMLD1, RBM23, SLC25A14, LARGE1, SENP3, RNMT, MAPK8IP2, GLCE, UNC79, KCNC3, ENDOV, TTC39C, RPRML, C20orf203, DOC2A, RTN2, CLCN7, ADAMTS5, DRG2, ZNF592, RAB9B, MAP2K1, STK35, PCDH20, ADORA2A, GTPBP3, AKAP11, EPOP, CPLX3, GNAO1, ZNF519, GEMIN7, BCL7A, NLE1, NRXN3, TBC1D30, ATP2A3, ZNF544, DSN1, GNA11, ZNF774, UBL3, THRSP, CFAP410, PPP1R16B, TTC19, ATP6AP2, KIRREL3, WNT10B, SIRAL2, ELAC2, RAD51, MAST1, RCOR2, SMIM10L2A, CRK, OTUB1, INSYN1, ADNP2, PLEKHD1, WFDC1, CTIF, ZNF213, KCTD1, YWHAH, TRHDE, PARN, ZCCHC18, SMIM17, CACNA1I, SYNGR3, SLC66A2, MEI1, SPOP, SEZ6L, ZNF574, EID2B, ZNF324B, CACNB3, OCRL, CALM3, HSP90AA1, ACBD4, DCX, OGFOD1, GAREM1, ZNF57, SLC12A5, CYP46A1, CLEC16A, AKAP1, APPBP2, RBBP7, YIPF2, RHBDL1, SHFL, YPEL2, MOAP1, SLC43A2, XPOT, PSMD12, ACOT9, PTGIS, PVALEF, KBTBD3, SEC14L6, IGFBP6, KCNS1, ADGRA1, IRS2, ZCCHC12, UBE2S, CAPN5, TOMM34, DDA1, NDUFA9, VRK1, FGF14, DNAJC28, H2AJ, ARHGAP32, ZNF839, DHX40, KIAA0513, KCNMB4, NDEL1, SPHK2, SLC12A6, ARHGEF25, CHD3, UBL4A, SYNGR4, TFF3, CRABP1, ZNF615, RPS6KA5, TMC2, RIMBP2, CABYR, TMX3, MPP3, PYGB, INSM2, FLT3, FBXL20, PRMT8, NT5DC3, CSNK2A1, RRP7A, VMA12, GNS, RLIM, PGK1, BTBD2, ZNF77, PNMA8C, SP6, ACACA, SLC2A11, ATP6V0A1, OPA3, KL, KSR2, RPS6KA4, BAHD1, KBTBD6, MIEF1, SLC7A4, HCN4, BAG5, CARM1, HCCS, SLC25A42
Column: elife-70779-fig8-data2.xlsx-Raw_enrichment_results-Unnamed_888
Caption: of the adjusted p-value of each term. See also Figure 8—source data 1 and **Figure 8—source data 2**  Enrichment results of the genes in the consensus module (colored ‘turquoise’)

Genes (226): PPP1R37, TMLHE, WIF1, MAPK3, ALKBH1, YJEFN3, MMP17, CMTM4, PPP1R13B, TBC1D22A, SARM1, OTUB1, ISLR2, RCVRN, UBE2L3, DEPDC5, KATNAL1, RMI2, ARL2BP, KPNB1, UNC45A, FAM234B, CASK, ZCCHC18, MAPK8IP3, MYO15A, WSB2, PARP11, COX10, AP2B1, CCDC106, ADNP2, OPA3, PNMA8A, TEX30, GALNT8, AFG3L2, RHEBL1, SLC7A1, ZNF324B, ATXN7L3B, UBR7, DEDD2, PKD1, ARHGEF17, NBEA, GNS, OTUB2, KCNA1, EML1, SLC24A3, JPT1, PDXDC1, NYNRIN, BCL11B, FSCN2, DNAJC5, PPHLN1, HDX, DBP, CCDC32, OR1F1, ZC3H7B, SCRT2, KCNAB3, TRAF3, RILP, AASDHPPT, ZNF324, ARSG, UNC119, GNAL, ZNF263, ADNP, RALGAPA1, NRXN2, APPBP2, RNF43, PACSIN2, HS3ST2, COASY, APP, SGSM1, MSL1, KLHL1, EPB41L1, NOP56, ASPHD2, RAB15, SYNGR4, DYM, GART, KBTBD7, RTF1, BCAS3, PSMC4, USP10, POLR2C, TOM1, TOP1, ENOX1, TTC7B, CD276, WDR24, AMFR, FARSA, FLRT1, SLC35E4, NTRK3, YIPF2, UBXN6, ZNF814, ULK3, CILP2, FAABTP, TLCD3B, CITED1, LRRC4B, CENPV, LCTL, HEXIM1, KLHL13, CALCOCO1, NFE2L1, PRMT5, MRM3, DDX25, WBP11, RTTN, TADA2A, FXR2, ASXL3, KIF23, NMRK2, SREBF2, XPNPEP2, B3GNT4, FAM117A, COG1, ARHGEF7, PKNOX1, ANGPTL6, TSPYL2, ZNF610, PAK1, REPS2, G6PD, SULF2, PHF20, MSL3, BAIAP2, CA4, CCT8, CSNK1G2, DACT3, SLC43A2, ZNF839, TLE6, ALG8, SLC25A17, LPCAT4, TIMM29, C2CD4C, NECAB3, LIPG, C16orf95, NANP, DHX40, ZNF304, PGRMC1, NEXMIF, OSBP2, AP3D1, KLHL33, CD99L2, ADSL, ANKLE2, TBC1D30, KNDC1, EIF2S3, ARHGAP36, TRPM2, ITPKA, UBE2G1, CABIN1, NSDHL, BAHD1, PCDH19, SLC9A6, TTI1, UNC13A, WFDC2, SLC37A1, CHODL, TDRD12, FKBP11, GCHFR, GPR68, PAK3, SHANK3, LSM12, CELF5, MAP1S, CCDC177, CCDC157, HSP90B1, ZNF521, CHRNA5, POLD3, WDHD1, LSM14B, CDH2, DMWD, MICAL2, TMX3, MEAK7, RBFA, PIGQ, PIP4K2B, SEL1L, ESCO1, ZNF106, ZNF519, ZNF749, PRDM10, GRIN2D
Column: elife-70779-fig8-data2.xlsx-Raw_enrichment_results-Unnamed_889
Caption: of the adjusted p-value of each term. See also Figure 8—source data 1 and **Figure 8—source data 2**  Enrichment results of the genes in the consensus module (colored ‘turquoise’)

Genes (227): SLC25A14, B4GALT6, VPS33A, KLK7, UNC119, PKNOX1, TRAF3, CYP1A1, ZNF526, TMEM62, HEXIM2, METTL2A, SHBG, TIGD7, WIF1, DUSP14, IKBKG, CHRNA3, CTSA, GGA3, PIGS, ZNF324, NPAS1, NUDT21, UBE2Z, MN1, FOXRED2, RAD51, TNFRSF13C, ZSCAN18, ZNF287, RMC1, PABPC1L2B, NCAM2, TIAM1, USP31, CA7, ALKBH5, ZNF528, SUMO3, WDR44, ZNF263, STXBP6, TIMM29, FUT1, CHM, OSBP2, STIP1, INSL3, UNC79, PTPRT, GPHN, NOL4, YEATS4, PIP4P1, NKRF, SYNGR3, DDX24, CLTC, SLC25A17, RPUSD2, EEF2, MAB21L1, HDAC5, RAB40C, SPNS2, BCAS3, GABRQ, ULK1, RHOV, RRN3, PBX4, GSG1, HSPH1, MLX, ESCO1, APPBP2, PVALEF, ALOX12B, CCDC88C, ARF3, NHS, ITPKA, MYO5B, LTK, NAA20, ZNF48, SHC2, TBC1D30, SNN, TRMT2B, EFNB2, ZNF549, GUCY1A2, MOCS3, MAPK3, PNMA3, KCNA5, MTRF1, KATNAL1, CYTH2, KCNB1, STOML1, USP35, PSPC1, DEGS2, VPS33B, PRPS2, C2CD4C, EPB41L1, MAP1S, TRHDE, LINGO3, YWHAH, ASMTL, PNMA8B, BMAL1, SNPH, TAF4B, MCTS2, RNF215, BTBD2, SEMA6B, SERP2, PTPRO, AAGAB, ADORA2A, TDRD9, RASL10B, FAM219B, CBX5, CCND2, MPHOSPH8, FAM168A, RPS6KA5, SPRY3, RASGRP2, CX3CL1, GLT8D2, CDON, ZNF546, ZDHHC15, ARHGAP32, GAS7, SLC8A3, TIMM22, AQP11, MAPK1, PPP1R16B, FZR1, ZNF512B, FBXO34, MESP1, PDK3, CALR, CYP46A1, FLRT1, DLGAP4, TEF, DACH1, TAFA5, ACOT8, APLP2, ARHGDIA, KRABD4, LRRC49, TTLL12, CBLN2, FBXL16, USP10, WDR88, ZGLP1, QPCTL, DOK6, CILP2, COG1, FBXO31, KCNA1, TUBGCP2, MTMR4, TBKBP1, PRICKLE1, PTPRA, LASP1, GJD2, HS3ST3B1, TLE5, ZNF749, MAP1LC3A, CHRDL2, CDH24, EPN1, SEH1L, CHMP1B, FLRT2, ZCCHC3, U2AF1, TUBA1B, MYPOP, GRK3, NRXN3, RBFOX2, NKPD1, B4GALNT1, AMN, RAB26, FGF13, OSBPL8, DCX, SS18L1, TSC22D3, SLC5A3, TEX29, SUDS3, SMARCA4, RAB37, ITGA3, DOK4, BRMS1L, HEMK2, RAPGEFL1, GSE1, STK26, RANGAP1, EIF4ENIF1, RPA1, IQSEC2
Column: elife-70779-fig8-data2.xlsx-Raw_enrichment_results-Unnamed_890
Caption: of the adjusted p-value of each term. See also Figure 8—source data 1 and **Figure 8—source data 2**  Enrichment results of the genes in the consensus module (colored ‘turquoise’)

Genes (237): HUNK, CIAPIN1, GGNBP2, ASXL3, GRIN2B, RRP1B, CPLX3, MAP4K2, TRPC5, PHOSPHO1, PDE1B, SMG8, ZNF780B, SEPTIN6, ZSWIM9, ELMOD1, GRIK1, EFNB3, SSTR1, PRPH, RASGRF1, JPH3, TTC39C, ST13, CCNDBP1, PDK2, PAK3, TIPE1, PTGR3, ZNF671, DCLK1, SP6, RAB6A, SULT4A1, CASKIN1, PTGIS, SREBF2, RPUSD4, ATXN7L3B, SYT1, ADAMTS8, PNMA3, CDIN1, AGAP2, PNMA6A, SACK1D, PRR14L, EML1, MIEF2, IGLON5, LBHD2, KLF5, EIF2S1, PUS7L, DIAPH2, GNG13, SEPTIN3, CACNG2, TRAPPC2, WDR24, RPAP1, SHC2, ZNF544, SOCS7, HROB, ZNF682, KATNB1, LDOC1, INSL3, ZNF219, SCO1, TULP2, KCNA5, INPP5J, SAMD10, MADCAM1, RTTN, HRH3, MYBBP1A, ZNF772, KCNK4, RAD51, NTHL1, THAP10, SLC9A7, FAM222B, RAD23A, CYP1A1, GNA11, OR2C1, PVALB, ZNF689, GNRH2, GGT7, STIP1, TUBG1, RAI2, RMC1, VAMP1, METTL2A, MAP2K5, UBE2L5, ZNF286A, FSCN2, NOVA2, MAP3K14, SOX1, MPPE1, CDC6, TRIP11, PPP4R4, HCN2, KCTD1, TJP3, ARMCX1, STK26, RTN4RL1, EARS2, FGD1, SPC24, FHOD3, GCHFR, FADS6, GPC3, RAB3D, XRRA1, MBD2, TPX2, ZNF626, SEL1L, DENR, TIGAR, LMTK3, ZNF549, FKBP1A, PPM1F, WIF1, PUS1, TMPRSS9, SLX9, WNT10B, PLEKHA5, C16orf95, YEATS4, BTBD10, ZSWIM3, PPP5C, PDCD2L, SLC12A5, ZC3H7B, KCNN1, BMERB1, CES4A, MAGEE2, SKA3, CELF5, TAB3, NOVA1, VWA8, UPB1, SGSM2, TANC2, SLC35F4, RAB37, ERICH6B, NAPB, YWHAH, TTC9, NALF1, TRIB3, MAFG, PITPNB, AP3D1, RETREG3, MESP2, ZBTB45, ZBTB7A, LTK, KCNMB4, BCAS3, GSK3A, DLGAP4, KCTD14, APP, GAREM1, MBD1, PLXDC1, NARS2, SIM2, GPR68, AMN, AVP, ALG12, HES7, KIAA0513, PTRH2, BRCC3, SV2B, SEC14L4, OGFOD1, PBX4, ASPG, B3GLCT, FDX2, RPP25, RFPL2, ARSL, PSPC1, PABPC1L2A, SMARCA4, CCDC144A, TIGD7, TXNDC11, SRSF6, KCNG1, TXNRD1, CIT, ZFY, DSN1, VPS18, CALM3, SLC7A8, WARS1, PRDM10, SPATA7, ZSCAN5B, ZNF48, BLOC1S3, RNMT, MN1, ZNF28, ALDOC, CALY, GALR2, ASB2, U2AF1, CRK
Column: elife-70779-fig8-data2.xlsx-Raw_enrichment_results-Unnamed_891
Caption: of the adjusted p-value of each term. See also Figure 8—source data 1 and **Figure 8—source data 2**  Enrichment results of the genes in the consensus module (colored ‘turquoise’)

Genes (232): PDXK, TMEM117, HAS1, ASXL3, PSMC1, POLR2C, SUPT16H, NAP1L2, KCNC2, RAB3D, PITPNB, RNF157, F7, KCTD17, SLC9A5, EXOC3L2, PCDH19, CMAS, EID3, SRXN1, SYN3, OR2C1, KCNK4, PLD6, CFAP119, PKD1, FERRY3, EIF5, ARHGDIA, NR2E3, ZNF181, KRT17, PCBP3, TEF, GALC, FLOT2, NEU3, SLN, FBXO31, IDS, MINK1, UBOX5, ZNF780A, DEGS2, LARGE1, GDPD1, HSPH1, IFFO1, CACNB1, CD27, GNG7, TMLHE, KLHDC4, MAP3K9, ADAMTS5, CABLES2, YEATS4, DPH1, DACT3, MLST8, USP11, STS, CDH2, ZNF626, CIC, BEX5, ATRX, POLRMT, EPOP, ATP9A, AP1S2, RILP, ZSCAN5A, LBHD2, VAMP2, CDH22, ULK3, RANGAP1, PLPPR2, TUBG1, DDN, TUBG2, UCHL3, LGMN, FGF9, B4GALT5, GRK3, TOP1, RSL1D1, FAM171A2, TCEA2, CPLX3, COPB1, CRHR1, AKAP11, ZNF430, TLK2, ADPRM, ANKRD34C, SRPRA, ARG2, NACC1, SCML2, NNAT, CATSPERZ, DAAM1, SRC, GALR1, USB1, TRPC5, RSPH14, PNPLA5, ZFR2, ZNF416, KCNH3, HTR2C, PPP2R5B, TMEM179, LIN7A, XBP1, HS6ST2, SULT2B1, RHOV, VPS39, PNMA8B, L3MBTL1, DHDH, SKA1, PPP1R1A, CCDC88C, SCAMP5, PNCK, MIS18A, SKA3, PPME1, WDR7, XKR7, HCN2, ZNF468, TNFRSF13C, NOL4, KCNMB4, TCF20, GSE1, HLCS, NRSN2, SIRPA, ARMC7, THRSP, OTUB2, ARL2BP, WDR25, TMEM255A, PTPRR, RPAP1, TENM4, GDPGP1, MOV10L1, H4C16, MEIS2, ANKRD29, GCHFR, TTC19, ZNF174, CBLN2, TVP23B, SPRN, PPP1R3E, ABCC1, LIG4, ST8SIA2, SIAH3, PNMA8C, ANKRD24, SEC23A, MNT, RNF113A, OSBP2, CHAC1, NXPH3, FADS6, TIAM1, APMAP, CTSA, COCH, PNMA6A, ZSCAN1, CELF5, MAST3, APLP2, NOTUM, FZR1, CDKN2D, C14orf132, ZNF653, AFG3L2, CYB561, UBFD1, DHRS11, LZTS3, MAGED2, GALNT9, UBE2I, FRY, ZNF549, LANCL3, MADCAM1, MARCHF9, YWHAH, ZSCAN29, TINCR, DRG1, TMEM143, CELF4, ERVK3-1, OPCML, ABCB9, ZNF93, CABYR, SAMD14, SLC35D4, ZC3H7A, PNPO, SOHLH2, GSS, KCNN1, BICDL1, CACNA1H, FAM222B, CA4, HPRT1, CHD3
Column: elife-70779-fig8-data2.xlsx-Raw_enrichment_results-Unnamed_892
Caption: of the adjusted p-value of each term. See also Figure 8—source data 1 and **Figure 8—source data 2**  Enrichment results of the genes in the consensus module (colored ‘turquoise’)

Genes (229): ST8SIA3, RAC3, FTCD, YPEL2, CHGA, WDR44, ZIK1, ZNF610, SLC37A1, CALM1, SHROOM2, INO80C, C16orf95, BLCAP, FLOT2, PISD, TMPRSS6, CHP2, C12orf75, PNPLA3, SYAP1, FOXRED1, TTC39C, RNPS1, ESRRA, ENOX1, TTI1, ALOX12B, PRPF40B, KREMEN1, CEP76, LGMN, PTPRT, FXYD7, NOL4, KCNH6, ATCAY, TTC9B, SBNO1, MYRFL, FAM219B, UBE2I, ALG8, MAST3, FASTKD5, ANKRD42, ZNF682, EIF5, MAP2K4, FAM174B, GATD3, IER2, SLC12A5, SPRY3, DHRS13, SACK1G, ZNF174, ZNF41, MAFG, PAFAH1B1, DESI1, TJP3, PANX2, BEGAIN, KCTD2, ST8SIA1, STX1B, FBXL19, CPAP, CEP170B, MARK4, C1GALT1C1, BCR, JPT1, RAD51AP1, SEPTIN3, ESYT1, DNAAF9, SENP8, CALM3, PFAS, RDH11, MMP15, PRPSAP1, VAMP1, SPRED1, PPFIA2, NETO1, CHP1, ATP2B3, POLE, APPBP2, RHOV, TMEM145, CHIC1, NOP56, KLHL10, ZNF493, TRMT61A, MNT, RRP7A, CARM1, XYLT2, SPPL2C, CTU2, VPS39, H2AJ, ENTPD6, CYP24A1, FAABTP, B3GLCT, CDKL5, HSD11B1L, IRS2, SHD, RSL1D1, HUNK, STRN4, TUBGCP4, RMC1, MINAR1, MEIOC, B4GALT6, CYP27B1, BAIAP3, MMP24OS, HSD11B2, VPS18, DCC, XK, ZSCAN18, GLCE, URB1, ZNF582, DCUN1D2, KCNG2, CYP2E1, ZC3H7B, CX3CL1, TPBGL, ULK3, RHEBL1, PPP4R4, JPH3, TRAPPC6B, ZNF597, PITPNB, CSTF2, CALCA, RGS6, NFE2L1, ACE, AP1B1, PABIR2, GPC3, KL, DLK1, ECSIT, VPS26B, PIANP, ZNF106, STRN3, RHOXF1, TMEM185A, TMSB15A, CYB561, FGF9, LARGE1, CCR10, ACACA, RFPL2, RPA1, POLRMT, THOP1, LHB, SYNGR4, ADAMTS8, SCRT2, SPHK2, RAB2B, PIP4K2B, GSKIP, SLC35F2, RAB35, TRIB3, RASD2, CENPV, ELAVL3, HCN2, PNMA8A, STAC2, PDZD4, ZNF845, GSPT1, ZSCAN22, MED9, CDCA5, SUCLA2, DOK4, PGK1, JKAMP, UNC45A, OSBPL8, SLC22A17, TOX2, PLPPR2, SULF2, EIF4ENIF1, USP51, SPATA7, TM9SF4, P4HA3, NELL2, LMO7, RAB26, OPRL1, FGF22, KBTBD6, CATSPERZ, FZR1, SETBP1, GID8, SPOP, PIK3R2, SPATA2, ZNF521, TMEM266, VSTM2B, CAMTA2
Column: elife-70779-fig8-data2.xlsx-Raw_enrichment_results-Unnamed_893
Caption: of the adjusted p-value of each term. See also Figure 8—source data 1 and **Figure 8—source data 2**  Enrichment results of the genes in the consensus module (colored ‘turquoise’)

Paper: PMC9005191 (part 84 of 167)
